Source: Rummagene, which extracts columns of genes from supplementary tables. Genes are given as human symbols even where the study used another organism, and not in the table's order.

Genes (1375): PSMD14, CSK, FGF13, TNFRSF1B, CTF1, ALB, NR2C1, NCK1, IFNGR2, OAS1, TEC, MC4R, FASLG, IL11RA, MCHR2, IL36B, TPT1, CDH1, VAV3, PSMD4, IFNL2, LCP2, DEFA6, TRH, LOC102724971, SEMA6C, CCL4L1, PRLH, ABCC4, S100P, LTF, CYSLTR2, NR4A2, PGF, GALR3, TNFRSF14, GDF9, CASP3, CLEC4M, S100A14, F2RL1, GPER1, IFNL1, IL17RE, SHC2, CCN2, XCR1, KIR2DL3, AQP9, PAK3, CRIPTO3, RNASE3, BECN1, RHOA, ORM1, PSME3, AHNAK, KNG1, S100A7A, DHX58, CGB5, IGF1R, GRB2, BDNF, GRK2, HTN1, CD22, MBL2, GDF15, BPIFB2, IL25, IL9, PLXNA2, NOX4, PAK5, NEO1, HTR3D, HLA-DRB3, DEFB131A, DEFB119, S100G, CCL15, HRG, NR4A3, ACTA1, CDK4, AZU1, SEMA6B, GFAP, SDC1, RAC2, DKK1, TRPC4AP, ESRRA, DUOX1, NFKBIE, DEFA4, DEFB127, NEDD4, LIFR, SEMA7A, NFKB1, IFNG, PDGFC, CD1D, MARCO, CYBB, NCR2, SLC40A1, CHIT1, FGF3, PSPN, FCGRT, LMBR1, PMP2, TPM2, SHC4, PTGS2, SECTM1, PPIA, RELB, CBLC, BMP2, IL1R2, INSL6, LEAP2, CMA1, ADAR, MUC5AC, IFNA16, MANF, FGF11, GAL, NR5A1, NFATC4, PLXNA1, TLR2, IL32, GRP, RNASE7, DEFB115, MLNR, SLC22A17, MPO, SSTR2, MICA, LGR5, MUC4, TAFA2, SOD1, EDNRB, SDC4, MMP12, CCR6, RARA, CD1E, PIK3R2, HDGFL3, ITGAV, AKT2, EPOR, PTH2, CYSLTR1, DEFB130B, GZMB, ERAP1, PPP3CC, CSF1, CCRL2, SEPTIN7, PRKCG, SH3BP2, CD72, IL17A, TIE1, MAPK14, MAP2K1, SEMA3G, ELAVL1, UBXN1, ADIPOR2, CHP1, EGF, SERPINA3, CXCL2, C3AR1, HBEGF, ACVR2A, BPIFB4, ZC3HAV1L, MSR1, PPP3R1, COLEC12, CCL27, ZC3HAV1, MC1R, IL33, THBS1, RIGI, PLCG1, CRHR2, TSLP, DEFB1, DEFB4A, IL2RA, VIP, KL, SLIT2, TNFRSF13B, IL21, CCL13, FGR, HSPA2, TNFRSF17, CXCL6, CCL16, SFTPD, ZAP70, CCL2, NR0B1, BMPR1A, JAG2, CCL3L1, PLXNB3, ITGAL, IL12B, DEFB132, S100A1, GPR32, MAVS, TNFRSF19, INHBA, DEFB134, IGF2, S100A11, CRH, CXCL13, SEMG1, NR0B2, LCN2, IL7R, TNFRSF10C, TK2, GIPR, GREM1, TYROBP, ANGPT4, SCG2, KLRK1, UMODL1, CBLB, FGF23, CCL14, TMSB4Y, CD40LG, ESRRB, CXCL14, IL2RG, DEFA5, BPIFA2, IL1A, IFNGR1, CCN3, TGFB2, ITK, TINAGL1, DEFB108B, RFX5, PRTN3, CD8A, CACYBP, THRA, KLRD1, CCR10, IL16, EDN3, APOBEC3G, FGA, DEFB110, GAST, TNFRSF10B, EPGN, IREB2, ACKR4, SP1, SEMA3B, A2M, IFNA17, NOS1, FOS, TRIM22, S1PR2, MPL, QRFP, PDIA2, HLA-DQA2, IFI30, HTR3B, PPARA, SFTPA1, NFYA, AKT3, FPR2, IL13RA2, TNFRSF11A, FAM3D, RASGRP1, KLKB1, NFYC, PTGER2, KIR2DS4, IFNA6, ACKR2, HLA-E, HSPA8, CRIM1, TYMP, IL3, NR2E1, PRL, HCST, IL10RA, BCL3, SHC1, HSPA4, THPO, LEP, PSMD5, VEGFA, VDR, CRLF1, HLA-F, IL36A, ESRRG, B2M, IFNK, DEFA3, HLA-DMA, CORT, LTB, LRSAM1, CRLF3, GHR, JUN, IL6ST, LTBP4, GDF3, MTNR1B, TNFRSF13C, ACKR1, EDNRA, CD19, LHCGR, IL26, BIRC5, NENF, AP3B1, IL20, DEFB124, PRKCB, TAFA1, PLXNA3, NTF4, TNFSF14, DEFB130A, PSMD1, PTGER1, RBP7, LEPR, OBP2A, ANGPTL1, LCNL1, PIK3CG, HRAS, CRLF2, RABEP1, AKT1, RARG, NFKBIB, PDYN, HLA-DQB1, TAPBP, IL10RB, IL17C, NR1H4, XCL1, NDP, NCR1, NR1D1, NTF3, CALR, DEFB4B, PENK, INSL5, FGF12, PGRMC2, PDF, HGF, HCK, PDGFRA, PSMC2, GNLY, IL6, S100B, HDAC1, FAM3B, PRDX2, GNRHR, TFRC, TGFBR1, DDX17, STAT3, NOD2, FCN2, CXCL1, CD70, ADIPOQ, DEFB123, CD28, ADCYAP1R1, CCL18, KLRC4, CAT, CD86, IFNE, IFIH1, TNFRSF12A, PNOC, PF4, CST4, MSTN, TNFRSF4, OXT, ULBP2, CTLA4, PSMD6, OSM, CCL8, LCN12, S100A8, IL5, MAP3K8, NPPB, IL12A, NPR1, HLA-DMB, CR2, DEFA1B, ESM1, RBP4, PTK2, PSMD7, FABP3, HTR1A, PPP3CA, IL6R, FGF2, CCL1, PLTP, VIPR2, FGF8, CTSG, TMSB15B, SOCS3, MIF, PTGDR, PGLYRP4, CSF2, RNASE2, NPY, OASL, IFNA4, SPINK5, PSMD10, CD79A, OBP2B, GHRL, MAP2K2, CSF2RB, ADIPOR1, HSPA1B, CTSS, PRKCQ, IDO1, FGF18, TCF7L2, SOS2, C3, PYY, CD1B, SCT, IFNW1, ACTG1, LIMS1, PIK3R1, TNFRSF9, FCGR2B, IRF3, SAA1, DMBT1, NOD1, FYN, CSHL1, PTN, PMCH, ARRB1, AVPR2, PPP4C, GH1, BMPR1B, OSTN, CALCA, IL20RB, VAV2, KLRC1, INSL4, GDNF, RAET1G, KIR3DL2, LALBA, SRC, LIF, NR2F2, BMP1, OPRK1, FGF22, LECT2, PRF1, UCN3, RXRG, NR1H2, CER1, MLN, RSAD2, IFNA1, NDRG1, FPR1, BACH2, IGF2R, RAET1E, AMBN, TAC1, ADM, MC3R, IL18R1, TUBB3, NRTN, APOBEC3F, ARTN, CBL, RLN3, SBDS, SPP1, TLR8, MAP3K14, CMTM7, IL24, TNFSF4, FGF19, BMP7, LGR4, DES, FABP4, REG1A, ROBO1, INSR, DEFB114, ANGPTL5, TNFRSF6B, INHBC, DEFB121, PDGFD, SLIT1, PTK2B, PDGFA, IRF9, ENG, HLA-DRA, NR1D2, HLA-DOA, GUCA2A, TKFC, CD209, KIR3DL1, IL27, CXCL8, BMP8A, IGF1, DCK, APOBEC3H, CRHR1, AREG, ANGPTL3, IL18RAP, IL23A, DEFB136, TAFA4, MAPK8, CSF3, PSMD13, SEMG2, NRG3, IL34, GCGR, MASP1, DEFB125, CSH2, FGF20, CMTM3, BPIFC, MC2R, SEMA3A, KCNH2, FGF10, NCOR2, FGF6, DEFB103B, RASGRP3, AZGP1, CX3CL1, CD14, CCK, BCL10, GALR2, CD1A, STING1, RORB, PPBP, GKN1, FABP6, RARB, S100A7, PTPN6, PROK1, ANOS1, CREB1, RFXANK, MET, VCAM1, CDC42, CCL3L3, UNC93B1, PML, TNFSF8, FLT3LG, CD48, TMPRSS6, ANGPT1, SEMA3C, AEN, BMP15, TAP2, AGRP, ICAM1, CELA1, DEFB113, ICAM2, PLAAT4, CXCR3, RAC1, KIR3DL3, TRIM27, IL38, ELN, EED, CCL25, BMP8B, AGTR2, FIGNL2, ROBO3, ISG15, RBP5, CALCR, IL2RB, GSK3B, BMP6, RXFP3, CD320, IL11, IL5RA, BID, VTN, IL31, HLA-DOB, CCL4L2, KIR2DL2, ENDOU, IRF5, FCER1G, OPRL1, CALCB, PAK1, PGLYRP1, GBP2, ARAF, CMTM8, PAEP, IGL, BMPR2, IFNLR1, ISG20L2, CXCL16, FURIN, CCL20, CHGB, CKLF, OLR1, GDF7, SST, HNF4G, TNFSF11, NPPC, ACVRL1, IFNA14, PTGDS, ULBP1, IL1RN, CSF3R, IFNAR1, FGF16, FSHB, TLR3, RORC, LEFTY2, FGF5, PSMC1, NR1I3, DEFB104B, LPA, CCL5, LTB4R, SOS1, IL33R, PSMD3, PSMD11, MX2, APOH, PGLYRP3, LILRB3, PSMD8, DCD, CD40, KIR2DS5, CCL7, PROCR, IL17D, CSPG5, EPPIN, IL36R, FGF4, CCR7, CD3E, SYTL1, HLA-DPB1, AGT, R3HDML, LCN6, ACO1, NFYB, PLAUR, KLRC3, GPHA2, LANCL1, IL7, PLXNC1, ADRB2, STC2, PGLYRP2, GDF10, VGF, PTHLH, MASP2, IKBKE, CCL23, CD244, IFNL3, RAET1L, KIR2DS3, MX1, GLP1R, OXTR, C5AR2, S100A16, TOR2A, NPPA, CD3G, IKBKG, GDF5, IL17B, TLR1, S1PR1, HSPA1A, IL21R, RXFP2, MAPK3, IFNA10, PI15, SDC2, CHUK, PIK3R5, F2R, PCSK1, ECD, HTN3, OSGIN1, CCN1, NR2F6, PRDX1, SEMA3F, AGTR1, STC1, FGF17, WFDC2, IL2, PIK3R3, MYDGF, ERAP2, AVPR1A, PSMC4, DEFB107B, PTH, C8G, FGF7, GDF6, PPARG, GPR33, AVPR1B, VIM, S100A10, TNFSF13, S100A12, LTBP2, IL1RAP, RAC3, LTBR, GLP2R, CCL28, NOX3, CGB8, LTA, IL37, SERPIND1, REG3G, PROK2, IL17RB, DEFB103A, ESR1, ELANE, IL1B, IL1R1, PDCD1, SLC29A3, TMSB10, TAFA5, TFR2, NFKBIA, CXCL17, VEGFB, HJV, LTBP1, TANK, PTH2R, BMP10, CCL26, BST2, PSMC6, FGFR1, MMP9, POMC, HAMP, S100A2, TNFRSF10A, BMP3, PSMB8, DUOX2, CMTM4, APOM, RABEP2, LOC102723407, NRG2, SHC3, HSPA5, S100A13, DEFB129, DLL4, IFNA7, SEMA3E, PRKCA, HLA-DQA1, CCR9, TRHR, CANX, GMFB, DEFB105A, CD4, SEM1, GREM2, FGF1, UTS2B, ITGB2, LTBP3, NFATC1, CARD11, LYZ, NRG4, LCN9, HLA-C, SEMA6D, UBR1, CLDN4, MALT1, RELA, RXFP1, C5AR1, KIR2DL4, TAP1, SSTR1, DEFB131B, GPHB5, STAT1, JAK2, ARG2, TGFB3, LACRT, SEMA4F, DEFB107A, TSHB, PDGFRL, RETNLB, GNAI1, FCGR3B, EGFR, NMB, ILK, HSP90AB1, IL22, MICB, SEMA5B, OGN, PTGFR, APOBEC3C, INHBB, CGB7, CXCR5, CXCL3, PTAFR, DEFB118, HLA-DRB1, NRG1, CXCL12, TNC, BLNK, PLCG2, NR6A1, SORT1, TAPBPL, FLT3, NMBR, DEFB116, ANXA6, PTPN11, TNF, NCK2, MR1, CCR8, DEFB112, IL20RA, EDN1, GDF2, TAFA3, FGF14, PPY, PSME2, RLN2, NFAT5, PTGDR2, PAK2, HTR3E, GRN, CDNF, NRAS, CCL21, HLA-B, ACVR1B, FGFR3, CTSE, TACR1, ACVR2B, IL17RC, TCHHL1, PLSCR1, CMTM6, EBI3, LRP1, PROC, NGF, PI3, ANGPTL2, BPIFB6, SKIC2, SCTR, GHRHR, ECPAS, KIR2DL5A, SLPI, PLXNA4, ADA2, RAF1, FLT4, OGFR, PCSK2, MDK, APOBEC3A, FGF9, CX3CR1, PAK4, IFITM1, FGFRL1, CCL24, ULBP3, SEMA3D, APLN, CMTM2, EDN2, DEFB135, PTH1R, C5, PPP3CB, PIK3CB, NR3C2, HSP90AA1, NRP2, PGC, NPR3, GMFG, SFTPA2, CCL11, ACKR3, BTC, GH2, CD81, LAT, DEFB104A, FABP12, IFNA5, MIA, S100A9, PF4V1, TNFAIP3, HSPA6, GIP, PTX3, BPIFB3, PTPRC, FLT1, PSMC3, WFIKKN1, NLRX1, SH2D1A, TGFBR2, HDGF, TRAF3, IL17RD, JAG1, APOD, ANGPTL6, IFNA13, CD1C, FAS, IL19, STAB2, CTSB, CGB3, CGB2, CNTFR, KITLG, NOX1, PSMD2, NPFF, ADRM1, IL18, UCN2, AGER, CETP, IL12RB2, LMBR1L, GHRH, AVP, CALCRL, HMGB1, CIITA, CTSL, CRIPTO, AMHR2, BPIFB1, CMTM1, CXCL5, BTK, DAXX, FABP2, AR, CCL4, GDF11, HNF4A, IFNA2, PLXND1, MAPT, CSF2RA, S100A6, SYK, ORM2, TGFA, CRABP1, SDC3, FSHR, PTGER3, JAK1, TNFRSF8, CXCL11, VEGFD, LHB, PRLHR, TNFSF15, PLXNB1, ESR2, RFXAP, IL13, HLA-G, PPARD, NRP1, TNFSF13B, S100A3, IL12RB1, ISG20, TLR4, CCL17, TNFRSF10D, BMP4, BPIFA1, SEMA4G, PSME1, RORA, IRF7, GNRH1, CD79B, EPO, LCN1, CHP2, BRD8, CSH1, NR5A2, SLURP1, TMSB15A, NAMPT, NCR3, GHSR, CSRP1, LCN8, PDGFRB, IL36RN, TNFSF12, CLEC11A, GPI, OPRM1, TNFRSF21, IL3RA, CXCL10, LGMN, INHA, PIK3CD, LCN15, WNT5A, CD247, IFNA21, SSTR5, NR4A1, CAMP, GPR17, SEMA5A, HTR3C, SEMA4A, IL9R, TRIM5, CD8B, DEFB128, PPP3R2, IL15RA, RETN, SLC10A2, IFNA8, SPAG11A, LYN, THRB, HLA-DPA1, APLNR, IRF1, FGF21, PLAU, TNFRSF1A, PTGER4, CXCR2, IFNAR2, CCL3, JUND, ANGPTL7, EIF2AK2, GDF1, PDIA3, GCG, MAPK1, TNFRSF25, NFATC2, IL15, FAM3C, BMP5, FABP9, ANGPTL4, ADM2, HLA-A, NFATC3, PDK1, IL27RA, TGFB1, AIMP1, TBK1, DEFB105B, S100A5, ICOS, NGFR, XCL2, TMSB4X, IL31RA, IL36G, GALP, HFE, INHBE, CCL19, KRAS, NTS, FABP7, VEGFC, IFNB1, CRP, NR1H3, TNFSF10, CMKLR1, PGR, INS-IGF2, CYLD, HMOX1, CD3D, CSF1R, CXCR4, HLA-DRB5, CCR1, SEMA4C, IL13RA1, TLR7, RXRA, DEFB106A, FABP5, UCN, NFKBIZ, LGR6, SEMA4B, IL17RA, CCR4, TGFBR3, INS, CXCL9, SAA2, TYK2, NODAL, LBP, IL17F, ROBO2, TSHR, ZYX, MTNR1A, NOX5, RNASEL, LCK, DEFB126, PIK3CA, IL10, RLN1, CMTM5, IGK, AMH, CGA, GRAP2, BPIFA3, IAPP, IGH, COLEC10, PLA2G2A, NUDT6, NR1I2, PSMC5, PRLR, SEMA6A, LEFTY1, CLCF1, OPRD1, NR2C2, PDGFB, TXK, RBP1, FGFR2, TNFRSF11B, VIPR1, KIR2DL1, AMELX, IL23R, GNRH2, BPI, LCN10, LTB4R2, CCR3, FGFR4, IL4R, SPAG11B, CCR5, CGB1, INPP5D, TNFRSF18, TNFSF9, HLA-DRB4, KDR, VAV1, EREG, CHGA, TEK, CCL22, SLC11A1, NR2F1, CXCR6, IKBKB, ADRB1, NOS2, S100Z, UTS2, OSMR, CNTF, IL4, HSPA1L, NR2E3, SEMA4D, SCGB3A1, KIR2DS1, DEFB106B, NR3C1, RXRB, PAK6, CRABP2, CXCR1, CD74, SH2D1B, RBP2, KLRC2, TG, ACVR1C, TNFSF18, DEFA1, TXLNA, HTR3A, IL22RA2, BPHL, SOCS1, FCGR3A, BRAF, IL22RA1, INSL3, MCHR1, PLXNB2
Column: 41598_2025_18589_MOESM2_ESM.xlsx-IRGs-IRGs

Genes (1641): MYOZ2, GCG, POLR1D, CD101, UNC79, SNCB, CALCB, TAP1, THSD7B, ZBTB20, APOL4, TLL2, CNGA3, SPN, VSIG10L, SLITRK6, SPIN2A, ZNF229, YPEL3, CLNK, GSDME, SLC7A1, KCNJ2, GPR82, SAMD14, SYT14, CPA1, FUT2, VEGFC, GAMT, E2F2, REG4, GATA3, LDOC1, P2RX2, ZCCHC2, XKR5, SHISA3, YPEL4, LHX8, SLC7A14, DPY19L2, LAIR2, DNAH17, SLA2, DPYSL4, CLIP3, GALNTL6, FOXN1, LRRN4, ALDH1L2, GFPT2, PCDHA13, MTRF1, FAM81B, WDR76, FGL2, TOGARAM2, IFIT3, COL24A1, CWH43, LRRC4B, HCST, TDRD12, DEFA6, SPTBN4, TNFRSF11A, CHST8, GRIA4, KLF14, RAI14, CNMD, VIM, PANX2, NTNG1, CYP1B1, UGT2B4, MORC4, IFIT5, CAMK2B, GRID2, BCAT1, TC2N, ITGA3, SSTR1, HSF5, SMIM38, CNIH3, TOP1MT, IL6, CDC7, CCDC149, NRG3, C10orf90, ACTL6B, BCL2, TRIM67, FBN1, SBSN, KIF13A, EDARADD, PLA2G7, TIFAB, STC1, PPFIA4, USH1G, ERBB4, ART3, IL21R, HELLS, C1orf94, SPECC1, IL26, ITIH4, PLA2G2C, ZNF578, TENM3, SEMG2, RALYL, CERS4, PCYT1B, SCG3, MATN3, DCUN1D2, ESR1, HYCC1, MAP2, PSTPIP1, ABHD3, LRRC15, SNAP25, SAMD9L, DNASE1L1, ENTREP1, CTSW, IL22RA2, NLRP12, SCN3B, MUC16, PSG7, MYH16, CYP17A1, CALY, GBX2, SLC35F4, CHRNA6, TAFA3, MPIG6B, NKPD1, CHST5, KCNK9, CCL5, PHYHD1, ANXA10, NRG4, MAP4K1, NRP2, SLC2A3, ZNF596, REG1A, NMUR2, SLC1A1, KIAA1210, EFNB3, UGT8, IL17C, SLC6A15, P2RY10, L1CAM, SPAG4, LOX, ACSM4, ACP7, TSLP, ASTN1, CPS1, S100Z, AMER3, KIF3C, N4BP2L2, SYT4, TXNL1, FGF12, MTUS1, LTBP3, POU6F2, DENND5A, ACTN2, FAM216B, NTN3, GMDS, FECH, PDLIM4, RRAD, CPN2, CD3E, PCDHGB4, FAM9A, XCL2, CFAP61, DLX5, ETFBKMT, PLD5, GBP4, NGF, TMEM229A, MMP11, PCLAF, TNFRSF10C, WASF3, TFF2, ASCL1, FBXO27, SEMA5B, ISM1, CDK5R1, OLAH, SRPX, RGCC, HPCAL4, SYT7, SLC45A1, KCNG1, HGFAC, STAT1, SCGB2A2, KRTAP10-7, CSMD2, C1QTNF3, GBP2, KCNJ6, IL10RA, DTNA, CTNNA2, MED30, TENT5C, NEUROD2, SEMA7A, F2RL2, PAX4, EN1, APOA2, NR5A1, TP53AIP1, IL13RA2, TFAP2B, NR2E1, TWIST1, CRABP2, GNLY, FST, ADRA1B, SLC6A14, MPP4, SLC9C2, IRF1, WNT7A, CD80, ARC, EIF5AL1, VAT1L, ZNF804A, CLXN, IL18BP, SLIT1, ABCG8, BRINP3, CENPM, ALDH3B1, NPTXR, PHF21B, PSG5, GPC1, TTYH1, SV2A, SLC6A17, PSCA, BAAT, SYT13, GAP43, GPR171, TBX15, LTA, PRR15, NT5E, IL37, ATP5F1A, CAPSL, BPIFA1, PCBP3, FOXG1, C1QTNF4, DYRK4, ANO7, ERICH3, MMD2, LY6G6F, TRPV4, SLC30A3, SEC11C, PNMA5, NRK, TIGIT, GDF6, JPH4, GEM, SCN1A, SLC25A48, CD74, TRIM63, AMPH, HDC, HRH3, TEX9, ACADS, RDH12, INHBE, CXCR6, HLA-DRB5, BAK1, VCAN, CRYGN, L1TD1, BAALC, GNG4, CYP2C9, TNNT1, UBA7, CYBB, ST8SIA5, RAB6C, PRSS48, LILRB4, FAS, EGLN3, BNIP3, ENOSF1, SMIM10L2B, GALNT15, PAEP, APOL3, MAGEE1, KCNB2, MMP17, ZNF528, PLEKHA4, SALL2, UCHL1, SERINC3, CFB, LINGO3, REEP2, TCEAL5, H4C5, ZNF696, ADAM28, BDKRB1, ZNF461, S100P, WNT16, TNFRSF18, CDCA2, XKR9, TAPBPL, HAPLN3, ODAD4, EEF1AKMT1, CELF3, TLCD3B, ZNF880, EIF4E3, ALPP, MLLT11, PIP5KL1, SFR1, DSCAM, MUC6, RAG1, FOXQ1, GRTP1, ITGB3, PROKR1, PSMB10, RBM20, SCT, BLNK, IGFL3, SHISA4, NAB2, COLGALT2, CRHBP, DRAXIN, GABRA5, KCNK17, CPT1C, AKAP7, FOXR2, LEP, NEUROD4, ADAMTS16, UGT3A1, USP18, LEPROTL1, ISM2, CALML5, MMP12, ADGRG6, CYP1A1, ITPRID1, KIR3DL1, KCNN1, ATOH1, HAS1, ARHGAP36, TMEM158, PSMB8, PTP4A3, TOX, CLSPN, SOHLH2, NEUROD1, EPHA10, RPL17, SERPINB2, LST1, FAIM, MLEC, C14orf39, ABLIM3, GPR25, IGSF10, FCER2, AQP4, ZNF658, NALF1, KLK3, SLC28A3, MTIF3, DGKB, KSR2, RAC3, NCCRP1, HEPACAM2, USPL1, DIRAS2, BAIAP3, MTCL1, ESCO2, IFITM10, CCL28, TGFBR3L, COL11A1, CDH8, SCEL, DGLUCY, DIRAS1, CNDP1, SMARCA1, PNLIPRP3, F2, HK3, CBLN4, KCNS1, FADS6, TNFRSF9, ADAD2, SERPINB6, ERVH48-1, ATP1B2, VAT1, RASGEF1C, TNNC1, ETNK2, NLRC5, KIF21B, GRIA3, BATF2, PLA2G3, RP1, POFUT3, CHI3L2, ALDH1A3, TLR8, SLC14A1, NPR3, RTL8B, TBX21, GRID2IP, PPP1R17, BEX4, APOL6, NFIA, CCDC160, RELCH, UGT1A6, KCNC2, CFAP276, ALKAL1, SGPP2, MCU, CDHR4, NXPH1, CPA4, AFF2, BACE2, PCDH9, LIPG, MAFA, SPRED3, SMOX, STAT4, GLYATL2, ARSI, SH3GL3, CD2, ALKAL2, ZBP1, PSG4, UBE2QL1, DNAH7, SSTR2, SVOP, CNTN5, SLC2A2, SCN5A, CLDN18, KRT33B, H1-5, SLC15A3, RTL5, SLC1A6, DLX2, GDAP1L1, GRIN2C, CD8A, PABPC1, KLK2, ZFP92, EYA4, ZP1, APBB1, PTPRN, SST, CLEC18C, ADGRB1, SECTM1, TBX1, ELAC1, JHY, GJC3, CBY2, FAM178B, MARCHF4, IL4I1, CDH22, NECAB2, PARP9, GALNT18, SPNS3, HLA-DPB1, BRI3BP, KLRG2, KY, ZNF585B, KRT82, GPR139, SKOR2, PSG1, PARP14, DOK2, HSF1, SFN, H4C3, USP12, MDGA2, TRIM69, CHRNA4, CAB39L, MAL2, ICOS, DSEL, GNGT2, RPSA2, ADGRA1, MUC1, MTHFR, DCTN6, DNAJC28, UBE2L6, VWA5B2, WHRN, AGR2, FBXO6, TFAP2D, PEG10, HOMER3, GPR156, IDO1, M1AP, HDAC5, PEX5L, CEP70, C11orf97, GABRG2, CFHR4, GPR174, CCL26, MC1R, TIMM21, SPMIP6, DMBT1, REG1B, KL, FBXO47, GRP, STAC2, LINGO2, CTLA4, TYMS, PCSK1, TMEM196, NTS, WFDC10B, ALOX15, TLX2, COQ3, NR0B1, ITGA2B, ACTBL2, BRS3, ZNF570, LNX2, LHX3, ZNF560, IL20RB, KLK12, PCDHB5, WNT7B, FOXA1, TNFRSF19, SLC24A2, ITGA5, VEGFA, SEZ6, TSPAN32, RIMS4, ST8SIA2, GSR, SLITRK1, PRSS1, CCL25, RRS1, RNF175, SNAI1, PCDHGC5, NAT1, H2BC17, GCGR, SLC9C1, DDIT4L, PLCXD3, CYP4B1, APCDD1L, TBC1D2, CDH4, CHGB, ANKLE1, BMERB1, SLC12A5, SH3GL2, COL11A2, IGSF9, CASP10, ERVW-1, FZD3, DKK2, C2orf66, EFNB2, HLA-DRA, KRT84, TAGLN3, CLEC2A, ELP3, CHST10, TTI2, HLA-DQB2, TMPRSS15, ARL11, ACMSD, HLA-DPA1, DCHS2, NKX2-2, CRELD2, CD244, ACADSB, RHCE, DLL3, MEIS3, KCNQ3, P2RX6, RIMKLB, PAGE4, PAN3, SUPT20H, CCK, CCDC134, GAS1, CYB561D2, GTF2F2, MEGF10, CKM, GRIK5, OXTR, PCDHAC1, TMEM108, CD177, VWA8, ELAPOR1, PARPBP, FAM43B, SHISA7, GSDMB, PARP3, ZNF790, HTR1D, REEP4, PCDHGC3, NKG7, NRG2, PPP1R15A, APOBEC3D, SYNPO, CRTAM, KCNT1, SUGCT, RELL1, ANO4, IGSF1, NMNAT2, INHBA, PAPPA, SLC28A1, DKK1, SCTR, GRM6, PRLHR, LAP3, GRAP2, RBBP8, TYMP, HAUS1, ATP1B1, PURG, PIWIL1, SCRT1, ERAP2, N4BP2L1, MSX1, NCR1, OLIG2, CXCL9, LRRC17, CYP46A1, EBF3, RNF138, ZDHHC22, CXCL3, SYNDIG1, PROSER2, ICAM5, SELENOV, GBP7, TGIF1, HAND1, ZMYND10, CNIH2, UPK2, PERP, MCUB, ABI3, CALHM6, GPC5, CHAC2, PDE5A, AQP9, PCDHB16, ZNF208, PKDREJ, CILP2, TGM6, SNTB1, PSG6, TMPRSS4, OPCML, A2ML1, FBXO16, CDH13, RILP, CYP3A4, POGLUT2, APOM, DNAH9, RTL9, ADGRG2, DUSP9, UBXN10, BLK, IQGAP2, IL36RN, WDR38, TENT5A, ENPP7, EBF2, LCTL, POU2F2, PNMA8C, TH, ADCY8, CSTL1, COLEC10, ZNF114, TSPAN18, FYN, RNF19B, STEAP1B, BRDT, PSAPL1, SIRPG, HLA-DQB1, PSMB9, LYPD5, ALDH1A2, MPP2, CCN1, IDH2, LOXL3, MYO16, DACH2, LMOD3, IL15, LAMP5, DLX1, PSG2, FAM9B, POU3F3, ZNF251, OTOF, CIB4, C12orf56, CASP7, GFRA1, KIR3DL2, NPIPA7, C1QL1, HS3ST4, NKAIN1, PDZD4, CADM3, POU4F2, TCEAL7, ZNF610, CPEB1, TBC1D10C, DCBLD2, RGS20, EDNRA, PSME1, ADAMTS5, ITGAE, ZNF385C, GNPNAT1, FAM3C, RFX2, SLC12A2, HLA-DRB1, LMX1A, HTRA1, RNF148, WIF1, VEGFD, PPP1R3C, RGL2, ZNF568, IBSP, FOXC2, KRT34, PIAS2, ARHGAP22, CES3, ATP2B2, MCHR1, TPK1, PCDHB6, FOXP3, CDH12, SLC8A3, LOXL2, UHRF1, PRSS2, TUBA3C, CELF4, CD274, FEV, ANXA8, NEIL2, G0S2, TSGA10IP, CTCFL, KCNK15, GBGT1, TMEFF2, GBP1, CD1B, PIANP, MEOX2, KCNC3, TMEM132E, DPF1, ABCG5, NAV1, ERI1, ZNF853, PTGES, C14orf132, EPHX3, ESM1, SPMAP2, NOG, RASAL3, KIF5C, MAGI2, IGLON5, H2AC20, SLC9A4, PML, S1PR4, SLAMF1, TMEM151B, GABRQ, FAP, RDH8, EEF1A2, NELL2, PARP12, CEND1, MYOZ3, APLP1, HLA-DOA, ADGRG7, KIRREL2, HLA-DQA1, PCM1, RTN2, NLRC3, CACNA1S, SYT5, CACNA1G, TMEM255A, PGR, GABRA3, NYAP2, RTBDN, GJA1, CMKLR1, CBR3, ABCC12, SLAMF8, UNC80, RASGRP1, CCDC78, FKBP10, PRSS36, PBK, GPSM1, RPRM, BEST3, EPHA5, PCDHB4, DEXI, GPALPP1, ADCY1, STIM2, TNFSF10, CIMIP1, CFAP57, NKX6-1, GABRG1, CSNK1A1L, PPARGC1A, CACNA2D3, COL9A3, ADRA2C, LYG2, ARGLU1, FABP4, EPHB2, UCP2, ACTC1, AARD, SRSF12, PPP2R2A, NACAD, ELOVL2, POSTN, XG, AVPR2, ITGAL, MLF1, TCP11, NEURL1, NOS1, CDH10, MPEG1, NTRK2, FAM177B, TSPAN10, CCDC144A, SPRR1B, LMO7, B2M, NR3C2, SPANXB1, TSC22D3, SLC13A5, NAT16, NT5DC3, BHMT2, HTR7, ASPN, ZNF503, AGTR1, CASP1, CP, IFNG, AQP1, CACNG7, RAP1GAP, DLGAP1, PRSS55, RGN, PNPLA3, UPB1, TRIML2, PLA2G2A, TRIM22, GPR50, IL2RB, SYTL5, ELMOD1, CDH18, ZNF793, RGS16, TUBB6, ATP8B1, RTP4, SAMD11, GJD3, HAO2, CA10, IL1RAPL2, ADGRF4, UNC5D, CEP76, EFHD1, CTRB2, KRT79, LY6G6C, ATP6V1B2, TBR1, AKAP3, NUDT18, SRCIN1, CCDC25, TMIGD2, SACK1A, FAM169A, CRLF1, CHD5, SAA2, KIF5A, HAP1, REG3A, MME, PLAAT4, ETV4, IGFBP1, COL2A1, RNF17, GINS3, GABRD, RGS17, NUDT6, ATP6V1C2, SPRR2E, AKR1C2, RND2, MUC5AC, FGF6, EEPD1, SLAMF7, NOS2, ST8SIA6, ITLN1, SYT3, SPOCK3, CD3D, SFRP5, TACC3, CROCC2, RUNX2, HLA-DMA, SPOCD1, HCN2, SRRM4, C1GALT1C1L, OAS3, GPR63, GABRA1, KCNH3, THEMIS, RND1, PCSK2, HMX3, LBP, CRMP1, CACNA1A, DHRS12, CLEC6A, CYP27C1, DLG4, CXCL10, UPK1A, CXCL11, IGFALS, GFI1, LMTK3, SEC14L5, JAML, GSTA2, GALNT14, PI4K2B, C6orf15, SPRYD7, SEMA6C, GALNT8, TMC7, SMTNL1, CATSPERB, AR, ZNF850, SASH3, GSTM4, ASRGL1, CYP2C18, LRRC8B, ZNF385D, KIR2DL3, SNPH, GMPPB, PPL, TUBB2B, AKR1C4, MAST1, GRB10, FJX1, NMI, DCAF4L2, CST5, SPTSSB, ACTL8, UBL3, HCN4, SFTA2, JPH3, MAPRE3, TUB, HP, CHRNA9, PTX3, TULP3, CD247, DRAM1, TGM1, CD226, SNTG1, FFAR4, MPZ, PNMA6A, TMEM61, CCDC68, DCC, SYT6, APOD, BTBD17, SERPINE1, PNPLA5, FGA, TFPI2, ZNF334, SHOX2, ZFTA, PLIN1, AXL, GREB1, LATS2, TRO, TBX6, CNTN1, CCR8, KCTD4, ANKRD45, IGFBP6, MCM5, EXTL1, NKAIN4, NCAN, COQ2, SQOR, ATCAY, SCRT2, CD1E, APOBEC3F, CRP, APOL2, TCEA2, NDRG4, VGLL2, INSRR, RAB39B, GABRA4, AK5, MOCOS, OVCH1, TMCC2, FAT3, WARS1, GPR26, ST6GALNAC1, VGLL3, MAP1A, PCDHGB7, FGF1, GRM1, ALDOB, COL5A1, EML1, CALML3, NCOR2, IFNL4, PI15, GP2, PLCD4, SOCS1, PSG9, CALCR, SLC26A9, ALPL, CCKBR, KLF4, ZNF875, SMIM33, B4GALNT1, MED12L, MSMB, FNDC5, PALM3, ESR2, DPPA2, SUCNR1, GSKIP, RFX8, FAM234B, LRAT, TEX15, PLAC1, KHDRBS2, LCN2, IGSF11, APOBEC3G, PARVG, NCOA7, TP63, PABPC4L, TMC5, C5orf46, KIF19, SLITRK2, SLC18A1, COL5A2, TMEM229B, TNFSF18, PDZD7, KISS1, GDNF, PIPOX, OR2I1, ERAP1, FOSL1, PLEKHS1, ETV7, SLC7A3, LAG3, AQP7, TRIB3, FBN3, PSG11, BMP6, PCGF2, FOXL1, ACKR4, OTOA, PCDH10, UGT2B7, LGALS7B, IL33R, GBP5, NGB, PGPEP1L, ANXA9, PTCHD1, SIGLEC15, ANKRD34C, PTGER4, HABP2, PAX1, ATP2B3, JAK2, RGS4, HPSE2, KLHDC8A, FAM194C, RNF112, CACNG5, CDIP1, CDH23, WFDC2, CALHM3, ZMYND12, NLRP5, LYSMD2, NPHS1, GTSF1, ZSCAN5A, LARP6, CD96, EPB41L1, MMP13, ODAD3, ADAMTS3, BCAM, TCF23, GAL3ST3, CA8, IGSF6, KIR2DL4, CSF3, LYZ, SPINK4, GREB1L, POU3F1, CCDC136, HOXA1, AKR1C1, RTL8C, NRIP3, H2AP, ASIC4, CCR5, PRSS56, HPCA, NRXN1, CLCF1, CYP26A1, ELFN2, CCDC85A, XCL1, CTNND2, SORL1, CCND2, FASLG, SOCS6, CAPS, PIGR, PKP1, ENAM, ARMH4, MUC5B, ZNF134, KRT14, KLF7, C13orf42, PRICKLE2, CEMIP2, WDR17, ADGRD1, HS3ST3A1, CCDC188, ASAP1, GGN, R3HCC1, NR1D1, HLA-C, ITGA7, SGCG, PCDHA9, STMN2, CD300LF, NUDT11, RPS27L, UTS2B, PLSCR5, ALOX15B, KIF1A, WIPF3, DSG1, LYG1, CLEC10A, CSMD3, MED31, SLC38A8, COL26A1, SBK2, RARG, COMMD6, WFDC13, CIMAP1B, SLC8A2, ALDH3A2, SCARA3, CCL22, NYAP1, IQCN, CUX2, ARL4D, GNRHR, IL36B, GPR83, CYP4F8, CFHR3, POU4F1, FGG, FSD1, CATSPER1, CGA, SLC10A4, CERS1, LPIN1, C20orf204, MYBPC3, SLC22A17, MAEL, BTN3A3, CCDC169, CNTNAP5, CLVS2, BCO1, TACSTD2, DNAAF4, SH2D1B, KRT7, ZNF512B, SNAI2, FUT8, FGF18, PHLDB3, CLN5, SUSD5, PIERCE1, PIP4P2, SOX11, MS4A2, BTN3A1, PAMR1, NRXN2, DENND2C, RSPH1, ZNF585A, CACNG1, NKX6-3, AMIGO2, POPDC3, CHGA, GZMH, MMP24, CD86, SLC35G2, EPHB6, MAP6, ADAM12, EYA2, SLC2A5, CA3, WWC2, FCGBP, VNN1, TMTC4, TNFSF13B, PGCKA1, SH2D1A, EML6, CACNG4, MORN3, EPYC, SNCG, INSL4, IL13, ZNF683, NPTX1, FRMD6, CLDN19, INTS10, HHIPL2, DEFA5, PSME2, UGGT2, GTF3A, MUC20, ENKUR, PLAG1, ZNF365, CDH2, CXCL5, HLA-DMB, SERPINA1, PLEKHG4B, BDNF, PTGER2, KCNH7, MATCAP2, TEX101, MRAS, DYNLRB2, TAC3, CIITA, MAGEL2, SLC18B1, BNIPL, OLFM2, NME9, ZC3H13, CARD16, MCC, C1QL4, BTN1A1, APOL1, PCOLCE2, CD3G, TPPP3, TNR, NDUFA9, IKZF3, PDCD1, NDFIP2, CORO2B, BEX2, TGFBI, GZMM, TNNT3, CER1, DMP1, DAW1, FGL1, SHANK1, IL12RB1, PCDHB2, SCIMP, TACR3, CACNG2, TFAP2C, DNAI4, ARMCX2, B9D1, MTNR1A, BPI, PREX1, DPYSL5, CMPK2, SLC32A1, PTPN14, FXYD4, NDP, HTR3C, PROSER1, CLEC12A, MYT1L, PLPP4, NUFIP1, H3-7, BEX1, ST3GAL1, PCDHGB6, C12orf57, KCNIP3, C11orf21, GPR173, KATNAL2, DMRTA1, ENPP2, IL31RA, RNF224, LRRC53, UBASH3A, AGPAT5, TRPS1, MAP1B, TLCD5, KIR2DS4, GZMA, CLSTN2, TRIM7, ASPHD2, TMEM233, CEACAM8, DNER, TMEM59L, CHST6, KCTD9, XAGE2, HEPHL1, C2CD4A, IL1B, RPL21, RNF213, KIF26B, CDK5R2, RAD51AP1, ME2, PTH1R, PLPPR3, MGAT5B, AKR1B1, MDM2, ORM1, ANKRD30B, PDE6B, NALCN, NCR3, C2CD4B, CRACD, OR4D1, S1PR3
Column: 41598_2025_18589_MOESM2_ESM.xlsx-IRGs-TCGA-DEGs

Paper: PMC12474896 (part 1 of 2)
